Gene lists read by software from the paper's tables and supplementary files (Rummagene). Names were converted to human gene symbols, whatever the organism studied; row order is not kept.

Genes (66): ADD2, AJUBA, AP3B1, BMP2K, BRAP, CDC5L, CDKL5, CIT, COPB2, CTR9, DAP, DLG5, DST, EIF4G3, EPS8L2, EVC, GFPT2, GIT2, H1-5, HNRNPD, IGFBP3, ITGAV, KIRREL1, KNOP1, LARP6, LASP1, LIN37, MPDZ, MTSS2, NCOA2, NDRG3, NEK4, NGDN, PCM1, PIP4K2B, PML, POLA2, PRAG1, PRKRA, RAB6A, RAPGEF6, RBL1, RBM12B, RBM25, RCOR1, RIOK1, RREB1, RTN4, SACK1H, SH3KBP1, SIPA1L3, SLC20A2, SRGAP2, STMN1, TBC1D2B, TBC1D5, TGOLN2, TIMELESS, TRIM3, UBXN1, UTP14A, VPS50, XPC, ZFC3H1, ZNF446, ZNF768
Column: pnas.2412990122.sd03.xlsx-Fig_S3K-Unnamed_4

Genes (202): ABCC2, ADISSP, AHNAK, AKAP1, AKAP11, ANXA2, ARHGAP12, ARHGEF17, ARHGEF2, ASAP2, ATF7IP, ATG9A, ATXN2L, BABAM1, BACC1, BCAR1, BICRA, BOD1L1, C19orf33, C1QBP, CAD, CCAR2, CCDC6, CCNYL1, CDC40, CDK5RAP2, CDK9, CDYL, CENPF, CEP152, CEP192, CHAF1B, CHORDC1, CRAMP1, CTTNBP2NL, DCAF8, DCLRE1C, DDX59, DHX9, DIP2B, DLGAP5, DMAP1, DNAJC5, DNM1, DNM2, DOT1L, EEF1G, EIF2AK2, EIF3CL, EIF4EBP1, EIF4ENIF1, ENO1, EPB41, EPS15, EPS15L1, ERBIN, EXO1, FAM117B, FAM169A, FAM171A1, FAM177A1, FAT1, FMNL1, FNBP4, GBF1, GMPS, GPHN, GPN1, GPRC5C, GRB7, HMGCS1, HNRNPUL1, HNRNPUL2, HSPA8, IGF2R, INTS5, IQGAP3, IRF2BPL, KAT8, KDM5A, KIAA1671, KIF1C, KLF16, KMT2C, KPNA4, LEMD3, LEO1, LMNB1, LMO7, LRRC41, MAP1A, MAP2K2, MAP7D2, MAP9, MAPRE2, MARK3, MASTL, MATR3, MCM3, MED12, MEF2D, MFF, MIA3, MID1, MIDEAS, MISP, MSH6, MSL1, MTMR3, NAP1L1, NCAPH, NCBP3, NCOA5, NFIA, NIFK, NPM1, NR3C1, NSFL1C, NSUN5, NUP160, NUP98, OBI1, PAK2, PARD3, PARP1, PARP4, PCBP2, PCGF6, PDS5B, PER2, PHF2, PHF23, PHF8, POGZ, POLDIP3, POLR1G, PPAN, PPP1R7, PRICKLE2, PRKCA, PRR5, PSEN1, PSMD1, PSMD4, PTK2B, PUM2, PWP1, QSER1, RAB11FIP5, RAD9A, RBM12, RNF214, RPLP2, RPRD2, RPS3, RTKN, RTN3, SCAF4, SCML2, SH2B1, SH3PXD2A, SLC4A7, SMARCA1, SMARCA5, SND1, SP100, SP2, SPECC1, SSRP1, SSX2IP, STK3, SYAP1, TAOK1, TGFB1I1, TJP1, TKT, TMCC1, TMEM94, TNIP1, TNS1, TPI1, TPRN, TRAPPC12, TRIM16, TRIM56, TRIP11, TTC28, USP34, UTP20, VCL, WDR75, XRCC1, XRN2, YAF2, YAP1, YBX1, ZC3H14, ZCRB1, ZMYND8, ZNF362, ZNF574, ZNF800
Column: pnas.2412990122.sd03.xlsx-Fig_S3K-Unnamed_5

Genes (220): ADD1, AFF1, AKAP13, AKAP9, AKR1B1, ALDH1A1, ANKHD1, ANKRD17, AP3D1, ARHGAP39, ARHGAP5, ARHGDIA, ARID3A, ATAD2, ATG16L1, ATP2B1, ATP7A, AXIN1, BAP1, BBX, BCAR3, BCAS3, BCLAF3, BLTP3B, BRAF, BRF1, CAMK2D, CAP1, CASKIN2, CAVIN2, CBX6, CCDC43, CCNK, CCNL1, CDC23, CDCA5, CEBPZ, CEP112, CHAF1A, CHD8, CHD9, CLIP1, COASY, CPEB4, CPSF7, CTNND1, CUX1, DAXX, DCP1B, DDX24, DOCK5, DSP, DTL, EEF1D, EFTUD2, EIF3J, ELF4, EP300, EP400, EPB41L1, EPB41L4A, EPS8, ESF1, EZH2, FAM174C, FAM76B, FANCD2, FNBP1, FNBP1L, FOXK2, FTH1, FXR2, GATAD2B, GDAP1, GSE1, GTF3C1, HACD3, HDAC1, HDAC4, HDGFL2, HGSNAT, HLA-A, HMGN1, HNRNPA1, HNRNPH3, HNRNPLL, INAVA, IWS1, KANSL3, KIF13B, KIF18B, KIFC3, KLF13, KMT2A, KRI1, LARP7, LMNA, LPP, LRRC47, LRRFIP1, MAGED2, MAP3K11, MAP7, MAP7D3, MCM10, MCM4, MFAP1, MICALL1, MIS18BP1, MKI67, NAA10, NAPRT, NEDD4L, NFATC2IP, NMD3, NOB1, NOLC1, NOP56, NOP58, NOSIP, NUCLEOLIN, NUP107, NUP93, NUSAP1, OSBP, OSBPL1A, PARD3B, PARN, PATL1, PBK, PCIF1, PDE4B, PDHA1, PDLIM5, PHC1, PLCB3, PMS2, POLR2A, POLR3E, POM121, PPFIA1, PPP1R12A, PPP1R14A, PRKACG, PRRC2B, PSMC4, PUM1, RAB3GAP1, RABL6, RALGAPA1, RAPGEF1, RB1CC1, RBM14, RBM15B, RBM22, RBM26, RBM33, RBM34, RBMS2, RERE, RETREG3, RNF113A, RRP12, SAFB2, SAP30, SAP30BP, SART1, SF3B2, SHB, SHROOM1, SLC38A1, SLC4A1AP, SLTM, SMARCC2, SMG9, SNRPA1, SRPK1, SRSF1, SRSF2, SSH3, STAU1, STIM1, SUDS3, SUGP2, SUPT6H, SZRD1, TANC1, TCF7L2, TJP2, TMX1, TNRC18, TNRC6B, TOP2B, TOR4A, TP53BP2, TPD52L2, TRIM33, TRIP10, UBR5, UPF1, UPF3B, USO1, USP11, USP32, USP39, UTP3, VPS51, VPS54, WDR20, WDR33, WIZ, WNK1, WWC1, YBX3, ZBTB7A, ZCCHC8, ZKSCAN8, ZNF526, ZNF787, ZNF830
Column: pnas.2412990122.sd03.xlsx-Fig_S3K-Unnamed_6

Genes (43): ADK, APOL2, CASP7, CDK2, CEBPB, CEBPD, CXCL5, DTX3L, FGB, FGG, FOSL2, HIP1, HMGA1, IFI35, IFIT1, IFIT2, IFIT3, IFITM2, IRF1, ISG15, LGALS3BP, MX1, MYD88, NCOA7, NMI, NRP1, NSD2, NT5C3A, OAS1, PARP14, PLSCR1, PRP4K, RBM25, RPL26, SMCHD1, STAT2, TAP1, TAP2, TRAFD1, TRIM21, TRIM25, ZC3HAV1, ZNFX1
Column: pnas.2412990122.sd03.xlsx-Fig_S4A-Overlapping_type_I_IFN-enhanced_proteins

Genes (17): AGL, ALG13, DDX23, DNAJA1, DPY19L1, GLE1, GPATCH4, IRS2, NCBP3, RBMS1, RPL13, RPL7A, SPTLC1, SRR, STAMBP, TCF25, THSD4
Column: pnas.2412990122.sd03.xlsx-Fig_S4A-Unnamed_1

Genes (23): ACBD6, AGRN, AKAP13, AP2A2, EPB41L5, ERLEC1, FGA, HNF1B, INPP5K, KIF15, NNMT, NPLOC4, OAS3, POLR1B, POLR1H, RBM34, RNASEH1, RPS6KA5, RRM2B, SNRNP70, TCOF1, TMEM209, VTI1B
Column: pnas.2412990122.sd03.xlsx-Fig_S4A-Unnamed_2

Genes (17): BCAP29, CD46, DHX33, FNDC3B, GPATCH8, INTS13, MTG1, NUCKS1, PM20D2, RAB3A, RPL28, SH3GLB2, SHKBP1, SRRM1, SVIL, TES, WAC
Column: pnas.2412990122.sd03.xlsx-Fig_S4A-Unnamed_3

Genes (113): A2ML1, ADPRS, ARID2, ARPC1A, AVL9, BCAS3, CAMLG, CARS2, CDC34, CDK11B, CEMIP2, CERT1, CHERP, CLASP2, CLIC1, CLP1, CMTM6, COG1, COG4, COL18A1, COMMD3, CSNK2A2, CTDSPL2, CTR9, DAB2, DHX16, DNM1L, EIF3A, EIF4A1, EMC1, EXOC2, FAM3A, FASTKD5, GATAD2A, GET4, HERC2, HLA-C, HNRNPF, ITPK1, KIF2C, KLC4, LARS2, LGALS3, LLGL2, LYPLA1, LYRM4, MACROH2A1, MAPK3, MAPRE3, MLST8, MTA1, MYADM, MYO19, NDUFAF4, NDUFC2, NELFE, NHERF2, NKRF, NOP56, NOP58, OSGEPL1, OTUD4, PANK4, PCCA, PGM2, PIGT, PNISR, PPIP5K2, PPWD1, PRDX4, PSMA1, PSMB8, PSMB9, PSME1, QTRT1, RBFOX2, RBM19, RCC1L, REPIN1, RIGI, RNF213, RPL17, RPL19, RPS25, RPS6, SAP130, SCAF1, SEC23B, SENP3, SFXN1, SLTM, SNCAIP, SNX17, SNX2, SNX4, SSR1, STAT1, STX17, SURF2, TEX10, TIMELESS, TMEM179B, TMEM35B, TOR1A, TRMT5, TXNDC17, UCKL1, UPF3B, UTP23, VPS16, VPS45, VWA8, WDR3
Column: pnas.2412990122.sd03.xlsx-Fig_S4A-Unnamed_4

Genes (65): AAAS, ABHD17B, AK1, AP3D1, ASCC2, C12orf43, CASP3, CASP8, CDC20, CIRBP, CIT, CNP, COQ8A, CXXC1, DENR, DHRSX, EIF2B3, EXOSC1, FBXO2, FLOT2, GYS1, H3-7, HSPE1, HUS1, IFT74, ITIH2, KIFC1, LMF2, LRRC14, MAPRE2, METTL15, MFN2, MLPH, MRPL43, MRPS11, MRPS15, MYLK, NABP2, NIPBL, NTAQ1, OMA1, PLP2, PNKP, PNN, PRPF38A, PSEN1, PUM1, RAB34, RABIF, RBM47, RNASEH2B, RPL35A, RPS10, SCAF11, SCAMP3, SLC33A2, SLFN11, SPCS1, SRSF1, TAPBP, TPX2, TSPYL5, TXNL4B, UBE2D1, UBE2L6
Column: pnas.2412990122.sd03.xlsx-Fig_S4A-Unnamed_5

Genes (100): AFAP1, ALG1, APRT, ARID4B, ARL2BP, ARL6IP4, BICDL1, BRD3, C5orf22, CAPNS1, CARNMT1, CD59, CEP55, CHMP4B, COG5, DCUN1D1, DDX50, DLGAP5, DNAJC3, DPP9, EEF1D, EIF2B1, ELOVL7, FADS2, FIS1, FLII, FPGT, FTO, GAK, GATAD2B, GHITM, GNL3L, GPX2, IK, INTS3, KCTD5, KIF1B, KPNA3, LRRC8D, LUC7L3, LYAR, MAP7D1, MIPEP, MRPS34, MTMR9, MZT2A, NAA35, NDUFB7, NF1, NFKBIB, NOP53, OGFR, P3H1, PDCD2L, PHF14, PHIP, PI4KA, PIN1, PKP2, POF1B, PPHLN1, PPP1R13L, PPP5C, PRAF2, PRKAR2A, RAPGEF2, RBM27, RDH13, RICTOR, RIMOC1, RPS15, RPS17, RPS26, RRBP1, SACK1H, SART1, SHARPIN, SHC1, SLAIN2, SLC12A7, SMARCB1, SRCAP, SRSF6, STAU1, STK39, TACC2, TAF7, TCP11L1, TIMM44, TIPIN, TLK1, TSPO, TUBB2A, TWF1, USP39, UTP3, VTA1, XPOT, ZDHHC5, ZNF787
Column: pnas.2412990122.sd03.xlsx-Fig_S4A-Unnamed_6

Genes (7): CPSF2, CYP24A1, MRPS21, RPUSD3, SERPINE1, STAT3, TFAM
Column: pnas.2412990122.sd03.xlsx-Fig_S4B-Overlapping_type_I_IFN-reduced_proteins

Genes (24): ANXA6, C19orf47, DCBLD2, DYNLT1, EEF1B2, FBL, FKBP4, HIBCH, HSPA12A, KIF15, NAP1L1, PAXBP1, PLCG1, RAB21, SCRN2, SLC12A4, SNRNP40, SSNA1, TMEM201, TOLLIP, TOX4, UBE4A, VPS36, WRAP53
Column: pnas.2412990122.sd03.xlsx-Fig_S4B-Unnamed_1

Genes (29): BPHL, CCDC137, CDCA3, CDK4, CMSS1, CUX1, DAZAP1, DNAH17, EIF4A1, GLTP, INTS7, ITIH2, MAN1B1, MBD3, MRPS24, MRPS33, PDE4D, PDS5B, RAD51C, SEC22B, SHPK, SNX27, SSR4, SUCLG2, TFCP2, TIMM50, TM9SF4, TMED1, UBASH3B
Column: pnas.2412990122.sd03.xlsx-Fig_S4B-Unnamed_2

Genes (20): ACP2, ASAP1, BNIP3L, CCDC22, DLG5, GPC1, INO80E, MAP4K5, NCOR1, NUP43, PGP, PPP4R2, PRKD2, SAMM50, SMYD3, TBL3, TEFM, UQCRC2, VARS2, WDR26
Column: pnas.2412990122.sd03.xlsx-Fig_S4B-Unnamed_3

Genes (174): ACLY, ACTC1, ADI1, ANAPC4, ANKRD40, ANKZF1, ANXA3, APIP, ARHGEF10, ASMTL, ATP13A1, BCL2L1, BCL9L, BLVRB, BRD4, CACUL1, CCND3, CCS, CD44, CDC45, CERT1, CLIC1, CLPTM1, CMC2, CNP, COMMD6, COPB1, COPS4, COPZ1, COQ5, CRTAP, CTSZ, CYB5B, CYB5R3, CYFIP1, DDX19A, DEK, DLAT, DLGAP4, DNAJC3, DNPH1, ELP2, EXOC1, F11R, FAF2, FAS, FGD6, FKBP3, FLAD1, FNDC3B, GMFB, GOLPH3, GPI, GRPEL1, GSTK1, HARS2, HBS1L, HNRNPDL, HNRNPF, HNRNPH2, HNRNPLL, HPRT1, HSD17B8, HSF1, HSPH1, IARS2, IGSF3, IST1, ITSN1, KAT7, L3HYPDH, LAMP2, LARP1, LARP4B, LGALS3, LIN7C, LLGL1, MAP1S, MCCC1, MCM3, MED17, METTL1, MICU1, MNAT1, MPHOSPH10, MRE11, MRPL53, MRPS12, MYDGF, MYH9, NACA, NADSYN1, NCBP2, NCK2, NGDN, NR6A1, NRP1, NUMB, OSBPL9, OSTC, P4HB, PAFAH1B3, PARD3, PBK, PCNA, PDCD10, PDCL, PFKFB3, PHKB, PIP4K2B, PLEC, PPP2R5D, PRDX6, PRKRA, PSMD13, PSMD6, PSME2, PTMS, RAB12, RABEPK, RBPMS, RCC1L, RCN1, RDH11, RELCH, RNPEP, RPL26L1, RPL30, RPRD1A, RPS23, RPS5, RPS6, RRP8, RUVBL1, SCAMP3, SCP2, SDF2, SDHA, SELENOS, SF3B2, SHMT1, SLC12A9, SLC23A2, SLC39A10, SMARCE1, SMYD5, SNAPIN, SNRPD2, SPAG1, SPR, STAM2, STT3A, STUB1, SUPT16H, SYNRG, TBC1D5, TEPSIN, TLCD4, TM9SF3, TMOD3, TNPO3, TPBG, TRIR, TRMT61B, TUBB3, UBA2, UBA3, UFM1, VDAC3, VPS35, VPS4A, XPC, XRCC5, ZNF512B
Column: pnas.2412990122.sd03.xlsx-Fig_S4B-Unnamed_4

Genes (107): AK2, ANKRD17, AP1G2, AP1M1, ARID2, ATG3, BCKDHB, CAMSAP2, CD81, CDK12, CIAO2A, CNOT9, COASY, CSTF3, DCAF7, DDT, DLG1, DSCC1, EPHX2, FADD, FAHD2B, FBXO2, FMNL3, FUCA1, GATD1, GBF1, GLYR1, GPD2, GTF2H2, HDAC1, HDHD2, HGH1, IMP3, INPPL1, INTS2, IREB2, ITPA, KYNU, LAMTOR3, LETM1, LRWD1, LTV1, ME2, MEMO1, MMS19, MOCS2, MRPL13, MSRB3, MTA3, MTIF2, NAA25, NCSTN, NDUFA6, NDUFB4, NECTIN2, NEDD4L, NF1, NR0B1, NUDT19, OCIAD1, OSBPL8, PEX5, PHPT1, PIGK, POMP, PPFIBP1, PPID, PPIP5K2, PRCC, PRKAB1, PRP4K, PRPSAP1, PSME3, RBM26, RFLNB, RIC8A, RLIG1, RNASEH2C, RPL7L1, RPP25, SCARB1, SCYL1, SEC24B, SF3A2, SKA3, SLC2A14, SLC44A1, SMARCA2, SMARCAD1, SNF8, SNRPE, SNUPN, SP100, SPTLC1, SRP14, SULT2B1, TFG, THOC5, TMBIM6, TMED5, TMEM256, TXNDC12, UBR7, UQCC5, XRCC1, ZFP36L2, ZNF787
Column: pnas.2412990122.sd03.xlsx-Fig_S4B-Unnamed_5

Genes (110): ABHD10, ALDH3A2, AMPD2, ANAPC1, ANKRD28, ANP32E, ARHGAP35, ARL1, ARL8B, ASCC3, ATG5, B4GALT4, BCAS2, BICC1, BLMH, BYSL, C11orf68, CCDC86, CCN1, CCNH, CDC42BPB, CEBPZ, CIT, CNPY2, COG2, CYBA, DDX31, DIAPH2, DNAJA3, DNAJC5, EDC4, EED, EIF2B2, EML1, ERI3, ERP44, FAHD1, FAM241B, FCHO2, FMR1, FRG1, FZD7, G3BP2, GAN, GLO1, GLS, GOLM2, GOLT1B, GPAA1, GSK3B, HDHD3, HNRNPAB, INTS13, KIF1C, LAMTOR4, LMAN1, MAP4K4, MAPK14, MMUT, MRPL18, MRPL9, MRPS5, MRTFB, MTA1, MTCL1, MTREX, NANS, NAPG, NDUFV2, NIPSNAP2, NRP2, ODR4, PAIP1, PAK2, PANK2, PBDC1, PCBP1, PFDN1, PFKL, PKM, PKP4, POLE, PRKCI, PTCD3, RING1, RPA3, RPL19, RRAGC, RRS1, SARS2, SCPEP1, SCRIB, SHMT2, STAG2, STAMBP, STIM1, SYPL1, TBC1D10B, TGFBI, THADA, THSD4, TMX3, TPMT, TRIM26, TSFM, TTC19, UBE2A, UMPS, VPS50, ZC3H15
Column: pnas.2412990122.sd03.xlsx-Fig_S4B-Unnamed_6

Genes (49): ACTC1, AK2, ANKRD17, ATG5, BCL2L1, BRD4, CASP3, CHMP4B, CTDSPL2, DLGAP4, DPP9, ELP2, FKBP4, GPI, GSK3B, HDAC1, HMGA1, HSF1, IARS2, INPPL1, IRS2, LAMP2, MAP7D1, MAPK14, MLST8, PAK2, PDE4D, PKM, PLCG1, PRKAR2A, RING1, RPP25, RUVBL1, SHC1, SHMT1, SHMT2, SMARCA2, SMARCE1, SNX2, STAM2, STAT3, STAU1, STUB1, TES, THOC5, TMOD3, UPF3B, USP39, XRCC5
Column: pnas.2412990122.sd03.xlsx-Fig_S4C-IFN-changed_proteins

Genes (47): ADPRS, AGRN, APOL2, CASP8, CCND3, CEBPD, CNP, CSTF3, DNAJA1, DYNLT1, FAS, FMR1, GPD2, HLA-C, IFI35, IFIT1, IFITM2, MX1, NCOA7, NT5C3A, OAS1, OAS3, OGFR, PARD3, PARP14, PFKFB3, PSMB8, PSME2, RBM47, RICTOR, RNF213, RPS6KA5, SAP130, SLC12A7, SLFN11, SMCHD1, SP100, STX17, TAP1, TAP2, TAPBP, TIPIN, TRAFD1, TRIM26, ZC3HAV1, ZFP36L2, ZNFX1
Column: pnas.2412990122.sd03.xlsx-Fig_S4C-Unnamed_1

Genes (20): CASP7, DTX3L, IFIT2, IFIT3, IRF1, ISG15, LGALS3BP, MYD88, NMI, OTUD4, PLSCR1, PRKD2, PSMB9, RIGI, SNX27, STAT1, STAT2, TRIM21, TRIM25, UBE2L6
Column: pnas.2412990122.sd03.xlsx-Fig_S4C-Unnamed_2

Genes (11): CD44, CDK2, CDK4, CEBPB, CUX1, KPNA3, MAPK3, NF1, PSME1, SLTM, UBE2D1
Column: pnas.2412990122.sd03.xlsx-Fig_S4C-Unnamed_3

Genes (695): A2ML1, AAAS, ABHD10, ABHD17B, ACBD6, ACLY, ACP2, ADI1, ADK, AFAP1, AGL, AK1, AKAP13, ALDH3A2, ALG1, ALG13, AMPD2, ANAPC1, ANAPC4, ANKRD28, ANKRD40, ANKZF1, ANP32E, ANXA3, ANXA6, AP1G2, AP1M1, AP2A2, AP3D1, APIP, APRT, ARHGAP35, ARHGEF10, ARID2, ARID4B, ARL1, ARL2BP, ARL6IP4, ARL8B, ARPC1A, ASAP1, ASCC2, ASCC3, ASMTL, ATG3, ATP13A1, AVL9, B4GALT4, BCAP29, BCAS2, BCAS3, BCKDHB, BCL9L, BICC1, BICDL1, BLMH, BLVRB, BNIP3L, BPHL, BRD3, BYSL, C11orf68, C19orf47, C5orf22, CACUL1, CAMLG, CAMSAP2, CAPNS1, CARNMT1, CARS2, CCDC137, CCDC22, CCDC86, CCN1, CCNH, CCS, CD46, CD59, CD81, CDC20, CDC34, CDC42BPB, CDC45, CDCA3, CDK11B, CDK12, CEBPZ, CEMIP2, CEP55, CERT1, CHERP, CIAO2A, CIRBP, CIT, CLASP2, CLIC1, CLP1, CLPTM1, CMC2, CMSS1, CMTM6, CNOT9, CNPY2, COASY, COG1, COG2, COG4, COG5, COL18A1, COMMD3, COMMD6, COPB1, COPS4, COPZ1, COQ5, COQ8A, CPSF2, CRTAP, CSNK2A2, CTR9, CTSZ, CXCL5, CXXC1, CYB5B, CYB5R3, CYBA, CYFIP1, CYP24A1, DAB2, DAZAP1, DCAF7, DCBLD2, DCUN1D1, DDT, DDX19A, DDX23, DDX31, DDX50, DEK, DENR, DHRSX, DHX16, DHX33, DIAPH2, DLAT, DLG1, DLG5, DLGAP5, DNAH17, DNAJA3, DNAJC3, DNAJC5, DNM1L, DNPH1, DPY19L1, DSCC1, EDC4, EED, EEF1B2, EEF1D, EIF2B1, EIF2B2, EIF2B3, EIF3A, EIF4A1, ELOVL7, EMC1, EML1, EPB41L5, EPHX2, ERI3, ERLEC1, ERP44, EXOC1, EXOC2, EXOSC1, F11R, FADD, FADS2, FAF2, FAHD1, FAHD2B, FAM241B, FAM3A, FASTKD5, FBL, FBXO2, FCHO2, FGA, FGB, FGD6, FGG, FIS1, FKBP3, FLAD1, FLII, FLOT2, FMNL3, FNDC3B, FOSL2, FPGT, FRG1, FTO, FUCA1, FZD7, G3BP2, GAK, GAN, GATAD2A, GATAD2B, GATD1, GBF1, GET4, GHITM, GLE1, GLO1, GLS, GLTP, GLYR1, GMFB, GNL3L, GOLM2, GOLPH3, GOLT1B, GPAA1, GPATCH4, GPATCH8, GPC1, GPX2, GRPEL1, GSTK1, GTF2H2, GYS1, H3-7, HARS2, HBS1L, HDHD2, HDHD3, HERC2, HGH1, HIBCH, HIP1, HNF1B, HNRNPAB, HNRNPDL, HNRNPF, HNRNPH2, HNRNPLL, HPRT1, HSD17B8, HSPA12A, HSPE1, HSPH1, HUS1, IFT74, IGSF3, IK, IMP3, INO80E, INPP5K, INTS13, INTS2, INTS3, INTS7, IREB2, IST1, ITIH2, ITPA, ITPK1, ITSN1, KAT7, KCTD5, KIF15, KIF1B, KIF1C, KIF2C, KIFC1, KLC4, KYNU, L3HYPDH, LAMTOR3, LAMTOR4, LARP1, LARP4B, LARS2, LETM1, LGALS3, LIN7C, LLGL1, LLGL2, LMAN1, LMF2, LRRC14, LRRC8D, LRWD1, LTV1, LUC7L3, LYAR, LYPLA1, LYRM4, MACROH2A1, MAIP1, MAN1B1, MAP1S, MAP4K4, MAP4K5, MAPRE2, MAPRE3, MBD3, MCCC1, MCM3, ME2, MED17, MEMO1, METTL1, METTL15, MFN2, MICU1, MIPEP, MLPH, MMS19, MMUT, MNAT1, MOCS2, MPHOSPH10, MRE11, MRPL13, MRPL18, MRPL43, MRPL53, MRPL9, MRPS11, MRPS12, MRPS15, MRPS21, MRPS24, MRPS33, MRPS34, MRPS5, MRTFB, MSRB3, MTA1, MTA3, MTCL1, MTG1, MTIF2, MTMR9, MTREX, MYADM, MYDGF, MYH9, MYLK, MYO19, MZT2A, NAA25, NAA35, NABP2, NACA, NADSYN1, NANS, NAP1L1, NAPG, NCBP2, NCBP3, NCK2, NCOR1, NCSTN, NDUFA6, NDUFAF4, NDUFB4, NDUFB7, NDUFC2, NDUFV2, NECTIN2, NEDD4L, NELFE, NFKBIB, NGDN, NHERF2, NIPBL, NIPSNAP2, NKRF, NNMT, NOP53, NOP56, NOP58, NPLOC4, NR0B1, NR6A1, NRP1, NRP2, NSD2, NTAQ1, NUCKS1, NUDT19, NUMB, NUP43, OCIAD1, ODR4, OMA1, OSBPL8, OSBPL9, OSGEPL1, OSTC, P3H1, P4HB, PAFAH1B3, PAIP1, PANK2, PANK4, PAXBP1, PBDC1, PBK, PCBP1, PCCA, PCNA, PDCD10, PDCD2L, PDCL, PDS5B, PEX5, PFDN1, PFKL, PGM2, PGP, PHF14, PHIP, PHKB, PHPT1, PI4KA, PIGK, PIGT, PIN1, PIP4K2B, PKP2, PKP4, PLEC, PLP2, PM20D2, PNISR, PNKP, PNN, POF1B, POLE, POLR1B, POLR1H, POMP, PPFIBP1, PPHLN1, PPID, PPIP5K2, PPP1R13L, PPP2R5D, PPP4R2, PPP5C, PPWD1, PRAF2, PRCC, PRDX4, PRDX6, PRKAB1, PRKCI, PRKRA, PRP4K, PRPF38A, PRPSAP1, PSEN1, PSMA1, PSMD13, PSMD6, PSME3, PTCD3, PTMS, PUM1, QTRT1, RAB12, RAB21, RAB34, RAB3A, RABEPK, RABIF, RAD51C, RAPGEF2, RBFOX2, RBM19, RBM25, RBM26, RBM27, RBM34, RBMS1, RBPMS, RCC1L, RCN1, RDH11, RDH13, RELCH, REPIN1, RFLNB, RIC8A, RIMOC1, RLIG1, RNASEH1, RNASEH2B, RNASEH2C, RNPEP, RPA3, RPL13, RPL17, RPL19, RPL26, RPL26L1, RPL28, RPL30, RPL35A, RPL7A, RPL7L1, RPRD1A, RPS10, RPS15, RPS17, RPS23, RPS25, RPS26, RPS5, RPS6, RPUSD3, RRAGC, RRBP1, RRM2B, RRP8, RRS1, SACK1H, SAMM50, SARS2, SART1, SCAF1, SCAF11, SCAMP3, SCARB1, SCP2, SCPEP1, SCRIB, SCRN2, SCYL1, SDF2, SDHA, SEC22B, SEC23B, SEC24B, SELENOS, SENP3, SERPINE1, SF3A2, SF3B2, SFXN1, SH3GLB2, SHARPIN, SHKBP1, SHPK, SKA3, SLAIN2, SLC12A4, SLC12A9, SLC23A2, SLC2A14, SLC33A2, SLC39A10, SLC44A1, SMARCAD1, SMARCB1, SMYD3, SMYD5, SNAPIN, SNCAIP, SNF8, SNRNP40, SNRNP70, SNRPD2, SNRPE, SNUPN, SNX17, SNX4, SPAG1, SPCS1, SPR, SPTLC1, SRCAP, SRP14, SRR, SRRM1, SRSF1, SRSF6, SSNA1, SSR1, SSR4, STAG2, STAMBP, STIM1, STK39, STT3A, SUCLG2, SULT2B1, SUPT16H, SURF2, SVIL, SYNRG, SYPL1, TACC2, TAF7, TBC1D10B, TBC1D5, TBL3, TCF25, TCOF1, TCP11L1, TEFM, TEPSIN, TEX10, TFAM, TFCP2, TFG, TGFBI, THADA, THSD4, TIMELESS, TIMM44, TIMM50, TLCD4, TLK1, TM9SF3, TM9SF4, TMBIM6, TMED1, TMED5, TMEM179B, TMEM201, TMEM209, TMEM256, TMEM35B, TMX3, TNPO3, TOLLIP, TOR1A, TOX4, TPBG, TPMT, TPX2, TRIR, TRMT5, TRMT61B, TSFM, TSPO, TSPYL5, TTC19, TUBB2A, TUBB3, TWF1, TXNDC12, TXNDC17, TXNL4B, UBA2, UBA3, UBASH3B, UBE2A, UBE4A, UBR7, UCKL1, UFM1, UMPS, UQCC5, UQCRC2, UTP23, UTP3, VARS2, VDAC3, VPS16, VPS35, VPS36, VPS45, VPS4A, VPS50, VTA1, VTI1B, VWA8, WAC, WDR26, WDR3, WRAP53, XPC, XPOT, XRCC1, ZC3H15, ZDHHC5, ZNF512B, ZNF787
Column: pnas.2412990122.sd03.xlsx-Fig_S4C-Unnamed_4

Genes (307): ABCC2, ABCC3, ACIN1, ACLY, ADD2, ADSL, AFDN, AHNAK, AHNAK2, AKAP11, AKAP12, AKAP13, AKT1S1, ALKBH5, ANXA2, ARFGAP2, ARHGAP1, ARHGAP12, ARHGAP21, ARHGAP5, ARHGEF11, ARHGEF12, ARHGEF28, ATG2B, ATP2B1, ATRX, BAD, BAZ1B, BCL3, BCLAF1, BOD1L1, BRAF, BRD2, C2CD5, CAAP1, CAMSAP2, CARMIL1, CBX8, CCDC6, CCNL1, CD2AP, CDC23, CDC5L, CDK13, CDKL5, CEP170, CEP170B, CHAMP1, CHD3, CHD8, CLASP2, CNOT12, CRYBG3, CTNND1, CTPS1, CTTN, DCP1B, DENND4C, DGCR8, DHX29, DIDO1, DKC1, DLG5, DMTN, DNM1, DOCK5, DRC8, DTX3L, DYNC1LI1, EDC3, EGFR, EHBP1L1, EIF3A, EPB41L1, EPHA2, EPS15, ERBIN, ERF, ESCO2, EVL, EXOC4, FAM117B, FAM76B, FARP2, FHOD1, FIP1L1, FLNA, FMNL1, FOSL2, FOXK1, FOXK2, GBF1, GFPT1, GIGYF1, GIGYF2, GIT1, GOLGA4, GPATCH8, GSK3A, GSK3B, GTSE1, H1-3, H1-5, HDAC1, HDGFL2, HELZ, HSPB1, IBTK, IRS1, IRS2, ITPRID2, KANK1, KAT6A, KDM2A, KIF23, KIF4A, KLF10, KMT2A, KMT2D, LARP1, LARP7, LCOR, LIMCH1, LIMD1, LMO7, LSM14A, MACF1, MAF1, MAP1B, MAP7D3, MARCKS, MASTL, MATR3, MCM3AP, MCRIP1, MEF2D, MEPCE, MIDEAS, MINK1, MISP, MKI67, MLPH, MPDZ, MPRIP, MTCL1, MTDH, MTFR1, MTSS2, MTUS1, MYBBP1A, MYC, MYCBP2, MYO1E, NAV3, NBEAL2, NCOA3, NCOA6, NDRG1, NDRG3, NEDD4L, NELFE, NHERF1, NHSL1, NIFK, NOP58, NUP153, NUP188, OGFR, PABIR1, PAK4, PANK2, PARD3, PARP12, PARP4, PATL1, PCBP1, PCIF1, PCM1, PDCD4, PDS5B, PEA15, PFKFB2, PHC1, PHKA2, PHLDB2, PI4KB, PLEC, PLEKHA3, PLEKHA5, PLEKHG3, PML, PNISR, POLR1G, PPP1R3D, PRAG1, PRKRA, PROSER2, PRPF3, PRPF38B, PRPF40A, PRRC2B, PSMF1, PTDSS1, PXN, R3HDM2, RAB3GAP1, RAF1, RALGAPA1, RALGPS2, RANBP2, RANBP3, RBBP6, RBM14, REPS1, RFX7, RHBDF2, RICTOR, RPS6, RPS6KA4, RSRC2, RTN4, SACS, SAMD11, SAMHD1, SCAF1, SCRIB, SEC16A, SEMA4B, SFSWAP, SH3BP4, SIPA1L3, SLC4A2, SLC9A1, SNIP1, SNTB2, SORBS3, SP100, SP110, SPAG9, SRCAP, SRPK2, SRRM1, SRRM2, SSB, STAT1, STAT3, STAT4, STAT5B, STMN1, SURF6, SVIL, SYNRG, TACC1, TANC2, TBC1D10B, TBC1D2B, TBC1D4, TBC1D5, TBC1D9B, TCF12, TCF7L2, TCOF1, THRAP3, TJP1, TK1, TMEM51, TNRC18, TNS3, TNS4, TOM1, TOP2A, TOP2B, TP53BP1, TP53BP2, TPX2, TRA2A, TRAFD1, TRERF1, TRIM47, TRIO, TRIP12, TSC2, TTC7A, UBR4, UBR5, ULK1, URI1, USP43, VIM, WASHC2A, WASHC2C, WDR62, WDR7, WRAP53, YAP1, ZC3H11A, ZC3H4, ZC3HAV1, ZC3HC1, ZDHHC5, ZFHX3, ZFR, ZMYND8, ZNF609, ZNF800, ZZEF1, ZZZ3
Column: pnas.2412990122.sd03.xlsx-Fig_S4D-Overlapping_type_I_IFN-enhanced_phosphoproteins

Genes (130): AAK1, ABL2, ANKHD1, ANKRD17, ANKS1A, APC, ARHGAP39, ARHGEF18, BAG3, BAIAP2L1, BASP1, BAZ1A, BCKDHA, BRCA1, BRD9, BUD13, C19orf47, CDK5RAP2, CDV3, CIC, CLASP1, CLK3, CLMN, CLSPN, CPEB4, CRAMP1, CTTNBP2NL, DDX55, DDX59, DNTTIP2, DOCK7, EIF3CL, EIF4B, EIF4G1, EIF4G3, EML4, EP400, FGD6, FLII, FLNB, FLYWCH1, FYRD1, G3BP2, GAPDH, GATAD2B, GCLC, GON4L, H1-4, HECTD1, HNRNPH1, INCENP, ITSN2, JPT1, LIG1, LRRFIP2, LUC7L, MAP3K2, MARK3, MAVS, MED19, MIA2, MLLT6, MOCS2, NCOR1, NCOR2, NHS, NIBAN2, NOP56, NUMA1, OSBPL3, PALLD, PCBP2, PCDH9, PCF11, PCLO, PDLIM2, PEAK1, PHACTR2, PHC3, PHF6, PHLDB1, PIKFYVE, POGZ, POLA2, POLDIP3, POLR2A, PPFIBP2, PPP1R12A, PRKAB2, PRRC2A, PTK2, PUM1, RABGAP1, RAI1, RBM15, RBMS2, RCC1, RPTOR, RSPO3, SAP30BP, SASH1, SETX, SF3B1, SH3BP5L, SLK, SMCR8, SPINDOC, SSH3, STK10, STK11IP, STRN, SYNE1, SYNM, SYNPO2, TAF4, TMEM132A, TOX4, TRIM28, TTC28, UNK, USP34, USP42, USP8, VPS13B, WIPF2, XRCC1, ZBTB21, ZMYM2, ZNRF2, ZRSR2
Column: pnas.2412990122.sd03.xlsx-Fig_S4D-Unnamed_1

Genes (79): ADCY6, AEBP2, AHCTF1, ATXN2, BUB1, C19orf33, CBX4, CCDC88A, CDK12, CIT, DAXX, DBNL, DCP1A, DENND5A, DLGAP4, DPYSL2, DTL, EIF3G, ESYT1, FKBP15, FNDC3B, FXR2, GPALPP1, GRB10, ILF3, ITGB1, JCAD, KIF18B, KLC4, LARP4, LPIN2, LRP6, LSM11, MAP3K4, MAP7D1, MCM2, MET, MICAL3, MPHOSPH8, MRTFB, MYO9B, NAV1, NCKAP5L, NHSL3, OSBPL8, PHIP, PHRF1, PKP4, PLCH1, PRPF31, PTPN13, PUM2, RAB11FIP5, RAI14, RANBP1, RAVER1, RBM34, RNPC3, RPRD2, RRAS2, RRP1B, RSL1D1, RTKN, SETD2, SHROOM3, SLC16A1, SLC4A7, SLX4, SPAST, SPEN, SYNPO, SZRD1, TAF12, TKT, TOPORS, TRIM33, WIPI2, ZC3H13, ZNF318
Column: pnas.2412990122.sd03.xlsx-Fig_S4D-Unnamed_2

Genes (42): AFAP1, AP3D1, ARL6IP4, ASAP1, ASH1L, CABLES2, CANX, CDC42EP4, DCLRE1C, DDX21, DOT1L, EIF4EBP1, EIF5B, EML3, HBS1L, JUND, KSR1, LARP4B, PACS1, PKN1, PLEKHG2, PNN, POLR1F, PRP4K, RAB11FIP1, RNF20, RPS6KB1, SACK1G, SAMD4B, SART1, SCAND1, SET, SLC19A3, SMC3, SMG6, SPTBN1, TGOLN2, TOR1AIP1, TWF1, TXLNA, UPF3B, ZNF704
Column: pnas.2412990122.sd03.xlsx-Fig_S4D-Unnamed_3

Genes (289): ABCC4, ABCF1, ABL1, ACD, ADAM9, AFF4, AJUBA, AKAP10, AKR1C3, ALDH1A1, ALG3, ANKIB1, ANXA1, ARAF, ARFGAP1, ARFIP1, ARHGEF1, ARHGEF26, ARID1A, ATAD2, ATN1, ATP13A3, ATXN1, ATXN2L, BACC1, BAZ2A, BCL2L12, BCL9, BICRA, BRD8, C2CD3, C9orf78, CAD, CALD1, CAMSAP1, CAPZA2, CARHSP1, CARS1, CAVIN2, CCDC86, CCNL2, CD44, CDC25C, CDCA3, CDK1, CDK11B, CDK17, CENPB, CFL1, CHAF1B, CHLSN, CNKSR2, CNNM3, CNOT2, COIL, COPA, CSNK1D, CUL4B, CUX1, DAP, DBN1, DDX24, DDX3X, DMXL1, DNMT1, EHBP1, EHMT2, EIF3J, EIF4ENIF1, EMSY, EPS15L1, EPS8L2, ERC1, ERCC6, ERRFI1, ESF1, EZH2, FASN, FBRS, FHIP1B, FNBP1L, FNBP4, FTSJ3, GALNT7, GPI, GPN1, GPRC5B, GPRC5C, GPRIN1, GRAMD1A, GSS, GTF3C1, HASPIN, HAUS6, HDLBP, HIRIP3, HMGN1, HNRNPA1, HNRNPF, HSPBP1, HTT, HUWE1, IQSEC1, IRF2BP1, IRF2BPL, IWS1, JADE1, KANSL1, KCMF1, KIAA1671, KIF1B, KIF20B, KIF24, KIFBP, KIFC3, KIRREL1, KLC1, KLHDC4, KMT2B, KRT10, LARP6, LATS1, LBH, LIMK1, MACF1, MAP3K20, MAP7, MAPK3, MBP, MCM3, MED1, MED14, MEF2A, MGA, MICALL2, MID1, MRTFA, MTMR3, MYLK, MYO15B, MYOF, NBN, NCOA7, NDUFV3, NFX1, NIPBL, NOP2, NOP53, NOSIP, NRCAM, NSD1, NSFL1C, NSRP1, NSUN2, NSUN5, NUP107, NUP210, NUP214, NUP35, NUP98, ORC1, OSBPL11, OTUD4, PAK2, PALB2, PARD3B, PARN, PATJ, PCYT1A, PDE1C, PDHA1, PDLIM1, PELP1, PFDN5, PHF10, PHF12, PHF2, PIAS1, PIMREG, PKM, PLCE1, PLEKHA7, PLEKHM3, PNKP, POU2F1, PPFIA1, PPFIBP1, PPHLN1, PPIG, PPP1R10, PPP1R14A, PPP1R18, PPP1R35, PPP4R2, PRCC, PRDM2, PRPF40B, PRR12, PRRC2C, PSMA5, PSME2, PTK2B, PTOV1, PTTG1, RAB12, RABEP1, RABL6, RALBP1, RB1, RB1CC1, RBBP8, RBL1, RBM12B, RBM15B, RBM26, RBM33, RBMX, RC3H1, RELCH, RGS3, RHBDF1, RNF169, RPL23A, RPL24, RPL4, RPP38, RPS27, RPS3, RPS5, RRAS, RREB1, SACK1H, SCML2, SGPP1, SH2D3A, SHB, SHROOM1, SHTN1, SIPA1L2, SIRT6, SKA3, SKIC2, SLC35B2, SMARCC2, SMN1, SND1, SNW1, SOCS6, SPATS2L, SPECC1, SRFBP1, SRSF1, SRSF10, SRSF2, STAU1, TACC2, TAOK1, TASOR, TCF20, TEAD3, TGS1, THOC2, TJAP1, TLN1, TRA2B, TSC1, TSC22D4, TTK, U2SURP, UBAP2L, USP39, VAMP3, VDAC2, VIRMA, WASL, WDR77, YJU2B, YLPM1, YTHDC1, ZC3H12A, ZC3H14, ZC3H3, ZCCHC8, ZNF280C, ZNF326, ZNF574, ZNF638, ZNF652, ZNF687
Column: pnas.2412990122.sd03.xlsx-Fig_S4D-Unnamed_4

Genes (125): ABCC1, ARFGEF2, ARHGAP17, ARHGAP23, ARHGEF10, ARK2N, ATF7, ATP11C, BBX, BRD1, CAPRIN1, CASC3, CAVIN1, CDYL, COASY, CRK, CTDSPL2, CTR9, CWC22, DCAF1, DCTPP1, DDX42, DDX50, DDX54, DEK, DENND4A, DENR, DSP, DST, DVL3, EDC4, EEF2K, EIF2S2, EIF3B, ELF1, EP300, FAM193A, FGD1, FLCN, GRB7, GRIPAP1, HACD3, HELB, HMGA1, HNRNPC, HNRNPK, HSPA1A, IFT38, JMJD1C, KAT7, KCTD1, KTN1, LIN37, LMNA, LMNB1, LMNB2, LSR, MAGED2, MAP3K7, MAP3K9, MARCKSL1, MBD1, MICALL1, MSANTD3, MTMR10, MYO9A, NAP1L4, NF1, NFAT5, NFATC2IP, NFIC, NSD3, NUMBL, NUP88, PACSIN3, PBRM1, PDE4B, PHACTR4, PHF23, PI4K2A, PLCD3, POM121, POM121C, PSMC4, PTPN23, RAD51AP1, RAPGEF2, RBM12, RBM25, RECQL5, RIN1, RIOK2, RPLP2, RPS6KA1, RRBP1, RSF1, SAFB2, SCAP, SENP3, SLC30A1, SMG9, SP1, SPHK2, SUZ12, TLE3, TMEM238, TRIM16, TSLIG2, UBE4B, UBXN1, UGP2, USP37, USP6NL, UTP20, VAPA, VPS54, WDHD1, YBX1, ZC3H18, ZEB1, ZNF148, ZNF217, ZNF446, ZNF639, ZNF768
Column: pnas.2412990122.sd03.xlsx-Fig_S4D-Unnamed_5

Genes (91): ADRM1, AKIRIN2, ANAPC2, ANTXR1, AP2B1, AREL1, ARHGAP29, BCAR3, BCOR, BMP2K, BRD4, CAMK2D, CCNYL1, CENPC, CEP192, CETN2, CLIP1, CPSF7, CREBBP, CRTC2, EPB41L2, F11R, FBXO38, GAS2L1, GFPT2, GPRIN2, HPS5, IL6ST, ITGAV, KIDINS220, KIF13A, KIF13B, LIMA1, LRCH4, MAGI3, MAP1A, MAST2, MYL12A, NAP1L1, NFIL3, NFRKB, NR3C1, NSD2, NUCKS1, NUFIP2, ORC2, OSMR, PCNP, PCNX3, PFKFB3, PI4KA, PMS2, PPP1R11, PPP1R13L, PPP4R3A, PPP6R1, PRKAR2A, PRR5, PSIP1, PTPN12, RBM39, RRN3, SEPTIN9, SERBP1, SF3B2, SH3PXD2A, SLF2, SNX15, SNX17, SON, SPTAN1, SRPRA, SRRT, SSRP1, STK3, TAF3, TEPSIN, TEX2, TFPT, TMF1, TNRC6B, TPD52L2, TRIP11, TUBA1B, U2AF2, UBN2, VCL, WWC1, ZNF185, ZNF280D, ZRANB2
Column: pnas.2412990122.sd03.xlsx-Fig_S4D-Unnamed_6

Paper: PMC12002234 (part 5 of 6)
